Source: Rummagene, which extracts columns of genes from supplementary tables. Genes are given as human symbols even where the study used another organism, and not in the table's order.

Genes (20): PTGS2, HIF1A, FOS, STAT3, PPARG, AKT1, SRC, MMP9, TNF, JUN, HSP90AA1, EGFR, IL1B, MAPK3, GSK3B, TP53, BCL2, CTNNB1, ESR1, CASP3
Column: 41598_2025_30778_MOESM1_ESM.pdf-14-Table_S2_Score_of_144_targets_via_CytoNCA

Genes (23): CCL2, EDN1, APP, PPARA, MMP2, SOX2, NOS3, SMAD3, MAPK8, CCND1, SLC2A4, KDR, MAPK1, ESR2, ERBB2, MAOA, BDNF, IGF1R, PRKACA, CREB1, AR, CDK2, JAK2
Column: 41598_2025_30778_MOESM1_ESM.pdf-15-MTOR

Genes (23): IKBKB, ABCB1, PTPN1, CD36, DRD2, ADRB2, PIK3R1, NTRK2, CCNA2, CYBB, CDK1, CDK4, XIAP, SLC2A1, KIT, XDH, TERT, TH, NOX4, MPO, MET, CYP19A1, MAPK14
Column: 41598_2025_30778_MOESM1_ESM.pdf-16-PIK3CA

Genes (23): NLRP3, SLC6A3, DPP4, SLC6A4, TYR, RXRA, OPRM1, INSR, CYP1A1, HTR1A, ARG1, MMP3, MMP13, CYP1A2, NR1I2, SLC6A2, NOS2, PIK3CG, SIRT3, NR1H4, DRD1, GSR, HTR2A
Column: 41598_2025_30778_MOESM1_ESM.pdf-17-NCOA1

Genes (23): AKR1B1, ADCY5, F2, AVPR2, ADRB3, CYP2D6, ADRB1, HTR2C, F3, FAS, ALOX5, BCHE, ADRA2A, DRD4, ADRA2B, SIGMAR1, CFTR, PGK1, CYP1B1, ADRA2C, KCNH2, PDE5A, CYBA
Column: 41598_2025_30778_MOESM1_ESM.pdf-18-CDK5

Genes (23): KCNMA1, ADA, TTR, PNLIP, ADORA1, CA2, NEK2, PRKAA2, ADRA1B, NR1H2, ACP1, SIRT2, CTSC, PYGL, SCNN1A, PRKAA1, ADRA1A, CFD, MERTK, AOC3, AHR, ABCC8, QDPR
Column: 41598_2025_30778_MOESM1_ESM.pdf-19-SLC5A2

Genes (20): MAPK3, AR, XIAP, XDH, BDNF, ESR2, JUN, TP53, AKT1, CDK2, CCL2, PTGS2, SLC2A1, MTOR, PPARA, HIF1A, PRKACA, APP, STAT3, ERBB2
Column: 41598_2025_30778_MOESM1_ESM.pdf-21-Tgrget

Genes (24): BCL2, NOS3, GSK3B, TNF, HSP90AA1, CREB1, PPARG, JAK2, NTRK2, ESR1, CYP19A1, MMP2, MPO, MAPK1, FOS, SRC, IL1B, SLC2A4, CTNNB1, TH, CD36, CASP3, CCND1, EDN1
Column: 41598_2025_30778_MOESM1_ESM.pdf-22-ABCB1

Genes (20): CTNNB1, ESR1, CASP3, AKT1, FOS, IL1B, JUN, TP53, STAT3, TNF, MMP2, PTGS2, BCL2, EGFR, CREB1, HIF1A, SRC, MTOR, PPARG, MMP9
Column: 41598_2025_30778_MOESM1_ESM.pdf-24-Tgrget

Paper: PMC12789121
